Source: Rummagene, which extracts columns of genes from supplementary tables. Genes are given as human symbols even where the study used another organism, and not in the table's order.

Genes (14): ATG13 ATG16L2 ATG2A EXO1 FEN1 HNF4A OPTN PCNA PINK1 RAD51 RPLP0 ULK1 WIPI1 WIPI2
Column: 41467_2024_54728_MOESM1_ESM.docx-0-Unnamed_0

Genes (101): ARID1A ATF3 ATF4 ATF6 BCL6 BMI1 BRCA1 CCND1 CCNE1 CDKN2A CEBPB CIC CLOCK COPS5 CTNNB1 DDIT3 E2F1 E2F2 E2F3 E2F4 E2F5 E2F6 E2F7 E2F8 ELL2 EPAS1 ERG FOS FOXM1 FOXO1 FOXO3 FUS GLI1 GON4L HDAC1 HIC1 HIF1A HMG20A HNF4A HSF1 KDM5A KDM5B KLF3 KLF6 LDB1 LMO2 MAX MDM2 MED12 MITF MLXIPL MYBL2 MYC MYCL MYCN MYOD1 NFE2L2 NFKBIA NFYA NFYB NKX2-3 NUPR1 ONECUT1 PDX1 PML PPARGC1A PTTG1 RB1 RBL1 REL RRP1B SIX2 SMAD7 SMYD1 SP1 SP110 SREBF2 SRSF2 STAT4 TAL1 TBX2 TCF3 TCF4 TCF7L2 TCOF1 TEAD1 TFAP4 TFEB TOB1 TP53 TP63 TP73 TRRAP UXT VDR VHL WT1 XBP1 YAP1 YY1 ZBTB17
Column: 41467_2024_54728_MOESM5_ESM.xlsx-Upstream_regulators-Extended_data_Table_3_Upstream_regulator_analysis_of_the_transcription_factors_in_peristers_after_FOLFOX_and_FOLFIRI_treatment

Genes (18): ATG3 ATG5 ATG9B BECN1 BNIP3 FBXO7 FIS1 FUNDC2 GABARAP GABARAPL2 MAP1LC3B PINK1 RB1CC1 SLC25A46 SQSTM1 WDR45 WDR45B WIPI1
Column: 41467_2024_54728_MOESM6_ESM.xlsx-Mitophagy_Signature-SI_Table_4_Mitophagy_signature_used_for_survival_analysis_in_CRC_patients

Paper: PMC11790948
